Paper: PMC9853064 (part 9 of 11)
Source: Rummagene, which extracts columns of genes from supplementary tables. Genes are given as human symbols even where the study used another organism, and not in the table's order.

Column: DataSheet_13.xlsx-a_DCprog-gene_name
Caption: (a-h). The complete list of differentially expressed genes (q < 0.05) is given in **Supplementary File 13**  Click here for additional data file
Genes (2196): AAAS, AAMDC, AASDHPPT, AATF, ABCF1, ABCF2, ABR, ABRACL, ABRAXAS1, ABT1, ABTB2, ACACB, ACAD9, ACBD5, ACIN1, ACOT7, ACOT8, ACP1, ACSL5, ACTA2, ACTG1, ACTR3, ACYP2, ADA, ADAM17, ADAMTS6, ADCY6, ADD3, ADGRG5, ADK, ADPRM, ADPRS, ADRB2, ADSL, AFF2, AGBL3, AGFG2, AGGF1, AGPAT4, AGPS, AGTPBP1, AHCTF1, AHI1, AHSA1, AIF1, AK2, AKAP5, AKAP7, AKAP9, AKIP1, AKR1B1, AKTIP, ALCAM, ALDH16A1, ALDH18A1, ALDH2, ALDH9A1, ALDOC, AMD1, AMOTL1, ANAPC11, ANAPC4, ANKLE1, ANKRD12, ANKRD49, ANKZF1, ANLN, ANP32A, ANP32B, ANP32E, ANXA2, ANXA5, ANXA6, AOAH, AP1M1, AP1S3, AP3S1, APAF1, APEX1, APPL1, APTX, ARAP2, ARCN1, ARF3, ARF4, ARFGEF1, ARFRP1, ARGLU1, ARHGAP15, ARHGAP18, ARHGAP30, ARHGAP31, ARHGAP35, ARHGAP4, ARHGAP45, ARHGDIA, ARHGDIB, ARHGEF1, ARHGEF10L, ARHGEF25, ARID1A, ARID4A, ARID5A, ARL6IP1, ARL8B, ARMCX3, ARPC2, ARPC3, ARPC5, ARPC5L, ARPIN, ARRB2, ARRDC2, ASF1A, ASF1B, ASGR1, ASH1L, ASMTL, ASPM, ASXL1, ATAD2, ATAD2B, ATAD5, ATF4, ATF6, ATG4B, ATOX1, ATP10D, ATP11C, ATP1A1, ATP1B3, ATP23, ATP2A2, ATP2A3, ATP5F1A, ATP5F1B, ATP5F1E, ATP5MC1, ATP5MC2, ATP5MC3, ATP5ME, ATP5MF, ATP5MJ, ATP5PO, ATP6AP1, ATP6V0B, ATP6V0E2, ATP6V1B2, ATP6V1E1, ATP6V1F, ATRIP, ATRX, ATXN1, ATXN2L, ATXN7, AUNIP, AURKA, AURKB, B2M, B4GALT6, B9D2, BAG3, BAIAP2, BANK1, BANP, BARD1, BASP1, BATF, BAZ1B, BAZ2B, BBS2, BCAT1, BCL11A, BCL2A1, BCL2L1, BCL2L14, BCL7A, BCLAF1, BDH1, BHLHE40, BHLHE41, BICDL1, BIN1, BIRC3, BIRC5, BIRC6, BLK, BLM, BLTP2, BLTP3B, BMS1, BNIPL, BORCS6, BPTF, BRAT1, BRCA1, BRCA2, BRD10, BRD3, BRD9, BRI3BP, BRIP1, BRK1, BRMS1, BTF3, BTG1, BTG2, BTLA, BUB1, BUB1B, BUB3, BZW1, C2CD3, CA2, CAB39L, CACYBP, CALM2, CALM3, CALR, CAMLG, CANX, CAP1, CAPNS1, CAPRIN1, CARD11, CARD14, CARHSP1, CARS2, CASP2, CASP6, CASP8AP2, CAST, CBLC, CBR3, CBX1, CBX2, CBX5, CCAR1, CCDC125, CCDC14, CCDC150, CCDC18, CCDC28A, CCDC28B, CCDC34, CCDC63, CCDC69, CCDC82, CCDC88A, CCDC88C, CCHCR1, CCL19, CCNA2, CCNB1, CCNB2, CCNB3, CCND1, CCND3, CCNE2, CCNG2, CCNK, CCNL1, CCNL2, CCNT2, CCP110, CCR1, CCR9, CCRL2, CCSAP, CCT2, CCT3, CCT4, CCT5, CCT6A, CCT7, CCT8, CD101, CD164L2, CD180, CD19, CD1D, CD200R1L, CD22, CD24, CD27, CD300LB, CD37, CD40, CD44, CD47, CD52, CD53, CD63, CD69, CD74, CD79A, CD79B, CD81, CD82, CD83, CD86, CD9, CD99, CDC20, CDC23, CDC25A, CDC25B, CDC25C, CDC27, CDC37, CDC42SE2, CDC45, CDC6, CDCA2, CDCA3, CDCA5, CDCA7, CDCA8, CDIP1, CDK1, CDK18, CDK4, CDKN1B, CDKN2C, CDKN2D, CDKN3, CDR2, CDT1, CDV3, CDYL, CEBPZ, CELF2, CENPA, CENPC, CENPE, CENPF, CENPH, CENPK, CENPL, CENPM, CENPN, CENPO, CENPP, CENPQ, CENPS, CENPT, CENPU, CENPW, CENPX, CEP128, CEP152, CEP162, CEP170, CEP250, CEP350, CEP44, CEP55, CEP57, CEP68, CEP72, CEP78, CEP95, CEP97, CETN2, CETN3, CFD, CFL1, CFP, CHAF1A, CHAF1B, CHCHD1, CHD4, CHD8, CHEK1, CHIC2, CHKA, CHORDC1, CHST1, CHST12, CHSY1, CHTF18, CIC, CIP2A, CISH, CIT, CKAP2, CKAP2L, CKAP5, CKB, CKS2, CLCN4, CLDN1, CLDN10, CLEC10A, CLEC12A, CLEC4D, CLEC6A, CLGN, CLIC1, CLINT1, CLIP1, CLK1, CLN3, CLPP, CLPTM1, CLSPN, CLTC, CLYBL, CMC2, CMSS1, CMTM6, CMTM7, CNBP, CNN2, CNOT12, CNRIP1, CNTLN, COASY, COL27A1, COL5A1, COMMD3, COPS6, COPS9, COPZ2, CORO1A, CORO1C, COTL1, COX7A2, COX7B, CPA4, CPAP, CPLANE2, CPNE1, CPNE2, CPPED1, CPSF1, CPXM2, CR2, CRCP, CREB3, CREB5, CRIP1, CRLF3, CSE1L, CSK, CSNK1A1, CSNK1G3, CSPP1, CSRP2, CST3, CST7, CSTF3, CTBP1, CTCF, CTDNEP1, CTNNA1, CTNNAL1, CTR9, CTSC, CTSH, CTSS, CTSZ, CUL1, CUTA, CUTC, CWC15, CWC22, CX3CR1, CXCR4, CXXC5, CYB561A3, CYB5R4, CYBA, CYBB, CYBC1, CYC1, CYCS, CYFIP2, CYLD, CYP2U1, CYP51A1, CYTH4, DAAM1, DACT1, DAP3, DAPP1, DAZAP1, DBF4, DBI, DBN1, DCK, DCP1A, DCP2, DCPS, DCTN4, DCTPP1, DDIAS, DDX1, DDX27, DDX39A, DDX39B, DDX46, DDX5, DDX50, DDX55, DEFB4A, DEK, DENND1C, DENND3, DENND4A, DENND4C, DENND5B, DEPDC1, DEPDC1B, DERL1, DERL2, DERL3, DEUP1, DGCR2, DGCR8, DGKD, DHFR, DHX15, DHX33, DHX57, DHX8, DHX9, DIAPH3, DIS3L, DKC1, DKK1, DLC1, DLGAP5, DMXL2, DNA2, DNAAF19, DNAH11, DNAH7, DNAI7, DNAJA1, DNAJA2, DNAJB1, DNAJB11, DNAJB6, DNAJC15, DNAJC16, DNAJC18, DNAJC25, DNAJC8, DNAJC9, DNAL1, DNASE1, DNASE1L3, DNASE2, DNM1L, DNM2, DNMBP, DNMT1, DOCK10, DOCK2, DOCK8, DOCK9, DOK3, DPF2, DPH7, DPP4, DPP7, DPYD, DSN1, DTL, DTX1, DTYMK, DUSP6, DUSP8, DUT, DVL1, DYNC1I2, DYNC1LI1, DYNC2I2, DYNLT3, DZIP1, E2F1, E2F2, E2F4, E2F7, E2F8, EAF2, EBF1, ECT2, EDC3, EDNRB, EEA1, EEF1A1, EEF1B2, EEF1D, EEF1G, EEF2, EEF2K, EEFSEC, EFCAB14, EFR3B, EFTUD2, EHD3, EHD4, EHMT2, EIF2B5, EIF3A, EIF3B, EIF3CL, EIF3D, EIF3I, EIF3J, EIF4A1, EIF4B, EIF4E2, EIF4EBP3, EIF4G1, EIF4G2, EIF5, EIF5A, EIF5B, EIPR1, ELAVL1, ELF2, ELL3, ELMO1, ELOVL5, ELOVL6, EMID1, EML4, EML6, ENO1, ENTREP3, EP300, EPB41L2, EPHA2, EPHX4, EPN1, EPRS1, ERCC5, ERCC6, ERCC6L, ERG28, ERH, ERO1B, ESCO2, ESPL1, ETAA1, ETS1, ETS2, ETV3, ETV6, EVI2A, EVI2B, EXO1, EXOSC10, EXOSC6, EXOSC8, EZH2, EZR, F11R, F2R, F2RL2, F5, F8, FABP3, FABP5, FADS2, FADS3, FAHD1, FAM107B, FAM111B, FAM161B, FAM167A, FAM168B, FAM228B, FAM241A, FAM53C, FAM76B, FANCD2, FANCI, FAR1, FARSB, FAU, FBF1, FBL, FBLIM1, FBRSL1, FBXL20, FBXO5, FBXO6, FBXW9, FCER1G, FCER2, FCGRT, FCHO1, FCMR, FCRL1, FCRL3, FCRLA, FDFT1, FDPS, FEM1A, FEN1, FERMT3, FES, FGD6, FGFR1OP2, FGL2, FIGNL1, FIP1L1, FKBP2, FKBP4, FKBP5, FLI1, FLNA, FLNB, FLT3, FMNL3, FNBP1, FNBP1L, FNIP1, FOXM1, FRMD4B, FSCN1, FTH1, FUBP1, FUCA1, FURIN, FUS, FUZ, FXR1, FXYD5, FYB1, FYB2, GABARAP, GABARAPL2, GADD45A, GADD45B, GADD45GIP1, GAK, GALK1, GALNT7, GAPDH, GAPVD1, GAS2L1, GAS2L3, GATAD2B, GCC2, GCN1, GDI2, GFI1, GFM1, GFPT2, GIGYF2, GIMAP4, GIMAP5, GIMAP7, GINS1, GINS2, GINS3, GK, GLCCI1, GLG1, GLIPR1, GLIPR2, GLS, GLS2, GMDS, GMEB2, GMFG, GMNN, GMPPB, GMPR, GMPS, GNA13, GNAI1, GNAI2, GNB2, GNG2, GNG5, GNL1, GNL3L, GNLY, GOLGA4, GOLGB1, GOLPH3L, GOPC, GOT1L1, GPATCH11, GPATCH8, GPR171, GPR65, GPS2, GPSM2, GPX1, GRAMD1B, GRAMD2A, GRAP, GRB10, GRN, GRPEL1, GSAP, GSPT2, GSR, GTSE1, GUCY1A1, GUSB, GYPC, H1-2, H1-4, H2AC11, H2AC21, H2AC25, H2AC4, H2AC6, H2AZ1, H2AZ2, H2BC15, H2BC18, H2BC21, H2BC3, H2BC5, H3-3A, H3-3B, H3C7, HACD1, HACD3, HACD4, HADHB, HASPIN, HAT1, HAUS4, HAUS5, HAUS7, HCST, HDAC2, HDAC7, HDAC8, HDGF, HDHD3, HEATR1, HEBP2, HECTD4, HELLS, HELQ, HERC6, HERPUD1, HIF1A, HIGD2A, HINT1, HINT2, HIPK2, HIRIP3, HIVEP3, HJURP, HK3, HLTF, HLX, HMCES, HMGA1, HMGB1, HMGB2, HMGB3, HMGCR, HMGCS1, HMGN1, HMGN5, HMMR, HNRNPA1, HNRNPA2B1, HNRNPA3, HNRNPAB, HNRNPD, HNRNPDL, HNRNPF, HNRNPH1, HNRNPK, HNRNPM, HNRNPR, HNRNPU, HNRNPUL1, HNRNPUL2, HOOK3, HOXA9, HP1BP3, HPF1, HPRT1, HPS1, HS6ST1, HSD17B4, HSP90AA1, HSP90AB1, HSP90B1, HSPA14, HSPA1A, HSPA4, HSPA5, HSPA6, HSPA8, HSPB1, HSPD1, HSPE1, HSPH1, HUWE1, IARS2, ID2, ID3, IDH1, IDH2, IDH3B, IDO1, IER5L, IFI30, IFITM3, IFNAR2, IFRD2, IFT27, IFT80, IFT81, IFT88, IGF2BP3, IGSF3, IKZF1, IKZF2, IKZF3, IL12RB1, IL16, IL2RB, IL2RG, IL4I1, IL6R, IMPDH2, INCENP, INPP1, INPP4A, INPP5B, INPP5D, INSYN1, INTS13, INTS8, IPO7, IPO9, IQCC, IQGAP1, IQGAP2, IQGAP3, IRAG2, IRF2BPL, IRF4, ISG20, ITFG1, ITGA1, ITGA4, ITGA6, ITGA9, ITGAL, ITGB1, ITGB3, ITM2B, ITM2C, ITPR2, ITPRIP, IVNS1ABP, JAG1, JAK1, JAK3, JDP2, JPT1, JRK, JUN, JUNB, JUND, KARS1, KAT5, KATNA1, KCMF1, KCNC3, KCNK17, KCNK6, KCNMB4, KCNN4, KCTD12, KCTD20, KCTD3, KCTD7, KDM4B, KDM5A, KDM6B, KHDC4, KIAA1217, KIDINS220, KIF11, KIF14, KIF15, KIF18A, KIF18B, KIF1C, KIF20A, KIF20B, KIF22, KIF23, KIF2A, KIF2C, KIF4A, KIFBP, KIFC1, KIFC3, KLHL21, KLHL6, KLHL8, KLRK1, KMO, KMT2C, KNL1, KNOP1, KNSTRN, KNTC1, KPNA2, KPNA3, KPNB1, LAMP1, LAMP3, LAMTOR2, LAMTOR4, LAP3, LARP4B, LARS1, LAS1L, LAT2, LBH, LBR, LCK, LCP1, LDHB, LEPROTL1, LGALS1, LGALS4, LGALS9, LIG1, LIMA1, LIMD2, LIN54, LIPE, LMNA, LMNB1, LMNB2, LMO4, LNPK, LONRF1, LPAR6, LPCAT4, LPXN, LRP3, LRP6, LRP8, LRRCC1, LRRFIP1, LRRK1, LRSAM1, LSM14A, LSM3, LSM4, LSM7, LSP1, LTA, LTBR, LUC7L, LY6E, LY75, LY86, LY9, LY96, LYAR, LYL1, LYPD1, LYRM1, LYSMD2, LYST, LYZ, LZTS1, MACF1, MACROH2A1, MACROH2A2, MAD2L1, MAFF, MAGOHB, MAL, MALT1, MAN2B1, MAP1LC3B, MAP2K1, MAP4, MAP6D1, MAP7D3, MAPK6, MAPKAPK2, MARCKS, MARCKSL1, MARF1, MAST3, MASTL, MATR3, MAZ, MBD2, MBD3, MBD4, MBNL1, MBOAT2, MCM10, MCM2, MCM3, MCM4, MCM5, MCM6, MCM7, MCU, MCUB, MDH1, MDH2, MDM2, MDN1, MED12L, MED13, MED20, MED21, MED24, MED25, MEF2B, MEF2C, MELK, METAP2, METRNL, METTL1, METTL16, MEX3C, MFNG, MFSD2A, MGA, MGAT2, MGAT4D, MGLL, MGME1, MICOS10, MIF, MIIP, MILR1, MIMS2, MINK1, MIPOL1, MIS12, MIS18A, MIS18BP1, MKI67, MKNK1, MLEC, MMD, MMP28, MMS22L, MND1, MOB1A, MOB1B, MOB3A, MOCS2, MON1B, MORF4L1, MORF4L2, MOSPD1, MOV10, MPHOSPH6, MPHOSPH8, MPHOSPH9, MPND, MPZL3, MRFAP1L1, MRTO4, MS4A1, MSH2, MT-CO1, MT-CO3, MT-ND1, MT2A, MTA1, MTFR2, MTIF3, MTMR1, MTMR3, MTPAP, MTPN, MTREX, MTSS1, MUC1, MUTYH, MVP, MXD3, MXD4, MYB, MYBL1, MYBL2, MYEF2, MYH10, MYH9, MYL12A, MYL12B, MYL6, MYL9, MYO18A, MYO1B, MYO1C, MYO1G, MYO5C, MYO6, MYO9B, MZB1, MZT2B, N4BP1, N4BP2, NAA15, NAA38, NAA40, NAA50, NAAA, NACA, NAP1L1, NAP1L4, NAPSA, NASP, NCAPD2, NCAPG, NCAPG2, NCAPH, NCAPH2, NCBP2, NCF4, NCOA4, NCOR1, NCOR2, NCR3LG1, NDC80, NDE1, NDRG3, NDUFA1, NDUFA12, NDUFAB1, NDUFAF3, NDUFAF5, NDUFAF7, NDUFAF8, NDUFB1, NDUFB4, NDUFS6, NDUFV1, NEDD1, NEIL1, NEIL3, NEK2, NEK6, NELFB, NELFE, NEMF, NENF, NFATC2IP, NFATC3, NFE2L2, NFE2L3, NFKB2, NFKBIB, NHERF1, NHP2, NINJ1, NIP7, NIT2, NLRP3, NME1, NME2, NMT2, NNT, NOL10, NOP2, NOP53, NOP56, NOP58, NOP9, NOTCH2, NPAS2, NPC2, NPM1, NPM3, NR4A3, NRDC, NREP, NRF1, NRM, NRP1, NSA2, NSD2, NSL1, NSRP1, NSUN3, NSUN5, NT5DC1, NT5DC2, NUAK2, NUB1, NUCKS1, NUCLEOLIN, NUDC, NUDT2, NUF2, NUP155, NUP160, NUP205, NUP37, NUP43, NUP50, NUP85, NUSAP1, NUTF2, NXT1, OARD1, OCSTAMP, ODC1, ODF2, ODR4, OIP5, OLR1, OMA1, OOEP, OPRL1, ORC4, ORC5, OS9, OSBP, OSBPL3, OTUD4, OTUD5, OTULIN, P4HB, PA2G4, PAAF1, PABIR2, PABPC1, PABPN1, PACS1, PAFAH1B2, PAFAH1B3, PAICS, PAK1, PAK2, PALM, PALM2AKAP2, PALMD, PALS1, PAPOLA, PARL, PARM1, PARP1, PARP4, PARPBP, PARVB, PAX5, PBK, PCBD2, PCDHAC2, PCK2, PCLAF, PCM1, PCMT1, PCNA, PCNT, PCNX3, PCOLCE, PCP4L1, PCTP, PCYOX1, PCYT1B, PCYT2, PDCD11, PDGFA, PDGFB, PDGFD, PDGFRL, PDHB, PDIA4, PDK3, PDS5A, PDS5B, PDSS1, PDXK, PEBP1, PELI1, PES1, PEX11B, PEX12, PEX19, PFAS, PFDN4, PFDN5, PFKL, PGAM1, PGM1, PGM5, PHAX, PHC2, PHF19, PHF20L1, PHF6, PHGDH, PHIP, PHLPP1, PIAS4, PIGR, PIGY, PIK3AP1, PIK3C2B, PIK3C3, PIK3CA, PIK3CB, PILRA, PIM3, PIMREG, PIP5K1C, PITPNM1, PKIB, PKM, PKMYT1, PKP4, PLAA, PLBD1, PLCB2, PLCG2, PLD4, PLEC, PLEK, PLEKHF1, PLK1, PLK4, PLPP1, PLXNC1, PMEPA1, PMF1, PML, PMS2, PNN, PNP, PNRC2, POC5, POLA1, POLA2, POLB, POLD1, POLD2, POLD3, POLE, POLE3, POLH, POLK, POLQ, POLR1G, POLR2E, POLR2L, PON2, POP5, POT1, POU2AF1, POU2F1, POU6F1, PPA1, PPARG, PPCDC, PPDPF, PPFIA1, PPFIBP1, PPIC, PPIH, PPIL1, PPIP5K1, PPM1B, PPM1F, PPM1G, PPM1N, PPP1CC, PPP1R14B, PPP1R16B, PPP1R35, PPP1R37, PPP1R3F, PPP1R7, PPP4R2, PPP4R3B, PPP6R2, PRADC1, PRAM1, PRC1, PRDM1, PRDM2, PRDX2, PRDX4, PRDX5, PRDX6, PRELID1, PREX1, PRKACB, PRKCA, PRKCB, PRKCD, PRKCSH, PRKD2, PRKD3, PRMT1, PRP4K, PRPF38B, PRPF39, PRPSAP1, PRR11, PRRC2A, PRRC2B, PRRC2C, PSAP, PSAT1, PSENEN, PSIP1, PSMB8, PSMC1, PSMC3, PSMC5, PSMD11, PSMD2, PSMD3, PSMD4, PSMD5, PSMD8, PSMG3, PSMG4, PSPC1, PSPH, PSTPIP2, PTBP1, PTCD3, PTDSS2, PTGES3, PTK2B, PTMA, PTMS, PTP4A1, PTPDC1, PTPN1, PTPN11, PTPN7, PTPRCAP, PTTG1, PUF60, PURB, PUSL1, PVR, PXDC1, PXK, PYCARD, PYCR3, PYGB, PYROXD2, QSOX2, QTMAN, R3HDM1, RAB11B, RAB1B, RAB27A, RAB27B, RAB31, RAB32, RAB3IP, RAB7A, RABGGTA, RACGAP1, RACK1, RAD18, RAD21, RAD23B, RAD50, RAD51, RAD51AP1, RAD54B, RADX, RAE1, RALBP1, RALGPS2, RALY, RAN, RANBP1, RANBP2, RANGAP1, RAP1GAP2, RAPGEF5, RASAL2, RASAL3, RASD2, RASGEF1B, RASGRP3, RASSF4, RBBP4, RBBP6, RBBP7, RBBP8, RBL1, RBM14, RBM17, RBM23, RBM25, RBM3, RBM33, RBM38, RBM45, RBM8A, RBMX, RBSN, RBX1, RCC2, RCN1, RCN3, RCSD1, RDM1, RDX, REEP2, REEP4, REL, RELB, RENBP, RETREG1, RFC2, RFC3, RFC4, RFC5, RFESD, RFXAP, RGS1, RGS10, RGS13, RHBDF1, RHNO1, RHOC, RHOH, RICTOR, RIDA, RIF1, RINL, RIPOR2, RMI1, RMI2, RNASEH2A, RNASEH2C, RNF111, RNF113A, RNF144B, RNF149, RNF44, RNMT, RNPS1, RORC, RPA2, RPA3, RPIA, RPN1, RPP14, RPP30, RPRD1A, RRAGA, RRM1, RRM2, RRP12, RSF1, RSL24D1, RSRC1, RTN3, RUBCNL, RUFY1, RUMY1, RUNX1T1, RUNX3, RUVBL1, S100A10, S100A5, S1PR1, S1PR2, SACK1D, SACS, SAFB, SAFB2, SAMHD1, SAPCD2, SART3, SASH3, SAT1, SAT2, SATB1, SAXO6, SBNO1, SC5D, SCAF1, SCAF11, SCAI, SCAMP4, SCARB1, SCO2, SCRN1, SDHA, SEC14L1, SEC23B, SEC61G, SEH1L, SELENOP, SELENOS, SELPLG, SEMA3F, SEMA4A, SEPHS1, SEPTIN10, SEPTIN6, SEPTIN7, SEPTIN8, SERBP1, SERF2, SERP1, SERPINB1, SERTAD1, SET, SETD2, SETDB1, SETX, SEZ6L2, SF3A3, SF3B1, SF3B2, SF3B3, SF3B5, SFI1, SFMBT1, SFPQ, SFT2D1, SFXN1, SFXN2, SGK1, SGO1, SGO2, SH2D2A, SH3BGRL, SH3BGRL3, SH3GL1, SH3GLB1, SHCBP1, SHISA4, SHTN1, SIGLEC10, SIGMAR1, SIK2, SIPA1, SIPA1L3, SIT1, SIVA1, SKA1, SKA2, SKA3, SKAP1, SLA, SLAMF6, SLAMF7, SLBP, SLC12A6, SLC13A3, SLC15A3, SLC15A4, SLC1A5, SLC22A5, SLC24A3, SLC25A11, SLC25A25, SLC25A27, SLC25A3, SLC25A5, SLC25A6, SLC29A1, SLC35F5, SLC38A1, SLC39A14, SLC41A1, SLC52A2, SLC61A1, SLC7A10, SLC9A5, SLC9B2, SLCO3A1, SLF2, SLFN11, SLK, SLX1A, SLX4, SMARCA4, SMARCA5, SMARCB1, SMARCC1, SMARCE1, SMC1A, SMC2, SMC3, SMC4, SMC6, SMCHD1, SMCO4, SMG1, SMG5, SMG6, SMG7, SMG8, SMG9, SMIM18, SMIM26, SMPD4, SMS, SNRNP27, SNRNP70, SNRPA1, SNRPB, SNRPD1, SNRPD2, SNTB2, SNX1, SNX10, SNX18, SNX2, SNX3, SOD1, SON, SORBS3, SORD, SORL1, SOX5, SP1, SP110, SP140L, SP4, SPAG5, SPAG9, SPATS2, SPC24, SPC25, SPDL1, SPECC1, SPEN, SPI1, SPIB, SPMAP2, SPN, SPOCK2, SPON1, SPTAN1, SPTBN1, SPTLC1, SQLE, SREK1IP1, SRGN, SRI, SRM, SRP14, SRRM1, SRRM2, SRRT, SRSF1, SRSF10, SRSF2, SRSF3, SRSF4, SRSF6, SRSF7, SRSF9, SS18, SS18L2, SSB, SSBP3, SSNA1, SSR1, SSR2, SSR4, SSRP1, ST13, ST3GAL2, STAC3, STAP1, STAT3, STIL, STIP1, STK17B, STK4, STMN1, STOML2, STRBP, STX5, STXBP2, SUB1, SUCNR1, SUDS3, SUOX, SUPT16H, SUPT6H, SURF6, SUZ12, SWAP70, SYNCRIP, SYNE1, SYNE2, SYNE3, SYT5, SYVN1, TACC3, TAF10, TAF15, TAF3, TAF5, TAF8, TAGLN2, TAOK1, TAOK2, TAPBP, TAX1BP3, TBC1D10C, TBC1D14, TBC1D4, TBC1D8, TBC1D9B, TBCA, TBL1X, TBL2, TBL3, TBPL1, TBXA2R, TCAF2, TCEA1, TCERG1, TCF19, TCF3, TCF4, TCOF1, TCP1, TDP1, TENT5A, TERF2, TEX9, TFCP2, TFDP1, TFEB, TGFBR2, TGS1, THEM6, THOC1, THRAP3, TIAL1, TICRR, TIMD4, TIMELESS, TIPE1, TJP2, TK1, TKT, TLE4, TLE5, TLN1, TLR3, TMA7, TMBIM6, TMC6, TMC8, TMEM131, TMEM14C, TMEM156, TMEM190, TMEM204, TMEM232, TMEM245, TMEM254, TMEM256, TMEM259, TMEM35B, TMEM50A, TMEM87B, TMEM97, TMF1, TMOD3, TMPO, TMSB4X, TMTC1, TMTC2, TMUB2, TNFAIP3, TNFRSF10D, TNFSF14, TNIP2, TNNI2, TNRC18, TOGARAM1, TOMM40, TOMM5, TOMM6, TONSL, TOP1, TOP2A, TOP2B, TOPBP1, TOX, TP53, TPCN1, TPD52, TPI1, TPK1, TPM3, TPM4, TPRKB, TPX2, TRA2B, TRABD, TRAF1, TRAF3IP3, TRAFD1, TRAP1, TRAPPC8, TRAPPC9, TREM1, TREM2, TRIB2, TRIM14, TRIM28, TRIM59, TRIP11, TRIP13, TRMT10B, TROAP, TSLIG3A, TSN, TSNARE1, TSNAX, TSPAN17, TSPAN3, TSPAN31, TSPAN33, TTC5, TTF2, TTI1, TTK, TTLL4, TUBA1A, TUBA1B, TUBA4A, TUBB, TUBB3, TUBB4A, TUBB4B, TUBG1, TUBGCP2, TUBGCP3, TUBGCP6, TUT4, TXNDC5, TXNDC9, TXNIP, TXNL1, TYMS, U2AF1, U2AF1L4, U2AF2, UBA1, UBA52, UBALD2, UBAP2, UBAP2L, UBB, UBC, UBD, UBE2C, UBE2D3, UBE2I, UBE2K, UBE2S, UBE2T, UBE3A, UBE4A, UBL5, UBP1, UBQLN4, UBR7, UBTF, UBXN7, UCHL5, UFC1, UHRF1, UIMC1, UNC13B, UPF1, UQCC2, UQCR10, UQCRB, UQCRC2, UQCRH, UQCRQ, URB2, USE1, USF1, USF2, USF3, USP1, USP10, USP11, USP14, USP32, USP46, USP6NL, USP7, USP8, VARS1, VASP, VAV1, VIM, VPREB3, VPS29, VPS45, VPS4B, VPS50, VPS8, VRK1, VSIG10L, WARS1, WASL, WBP1, WBP11, WDHD1, WDR1, WDR5, WDR75, WDR76, WNK1, WWC2, XRCC1, YBX1, YDJC, YEATS2, YWHAE, YWHAQ, ZBED8L, ZBTB11, ZBTB3, ZBTB32, ZBTB41, ZC3H10, ZC3H13, ZC3H14, ZCCHC2, ZCCHC3, ZDHHC8, ZDHHC9, ZEB1, ZFAND2A, ZFAND2B, ZFC3H1, ZFHX3, ZFP36, ZFP36L2, ZGRF1, ZHX1, ZMIZ2, ZMYND19, ZNF10, ZNF205, ZNF24, ZNF263, ZNF286A, ZNF287, ZNF318, ZNF329, ZNF367, ZNF438, ZNF507, ZNF512B, ZNF592, ZNF644, ZNF653, ZNF70, ZNF706, ZNF75A, ZNF770, ZNF786, ZNF792, ZNHIT6, ZNRF3, ZPBP2, ZSWIM7, ZSWIM9, ZW10, ZWILCH, ZYX, ZZZ3

Column: DataSheet_13.xlsx-b_cDC1prog-gene_name
Caption: (a-h). The complete list of differentially expressed genes (q < 0.05) is given in **Supplementary File 13**  Click here for additional data file
Genes (677): AADACL3, AARS2, ABHD14B, ABHD17A, ABL1, ACACB, ACAD10, ACAD9, ACBD6, ACCS, ACOT2, ACP1, ACTG1, ACTL6A, ADAM23, ADAMTS2, AIFM2, AIFM3, AK7, AKAP7, ALDH9A1, ALDOC, ALOX5AP, AMDHD2, AMIGO3, ANAPC7, ANP32E, ANPEP, AP3M1, APEX1, APRT, ARAF, ARF4, ARHGAP12, ARHGAP35, ARL6IP1, ARMC2, ARPC2, ARPC5, ASF1B, ASIP, ASRGL1, ATAD1, ATAD2, ATAD5, ATOX1, ATP1B3, ATP5MC3, ATP5MJ, ATP5PB, ATP5PF, ATP6V0A4, ATP6V0E2, ATP6V1F, AUNIP, B2M, BARD1, BASP1, BAZ1B, BCKDHA, BCL7A, BLM, BRCA1, BRCA2, BRD7, BRI3, BRMS1L, BUB1, BUB1B, C1D, C1QBP, C6orf52, CACNA1H, CACYBP, CALHM2, CALM2, CALU, CAP1, CARHSP1, CASP2, CASP8AP2, CATSPER2, CBX5, CCDC167, CCDC28B, CCL19, CCL4, CCNA2, CCNB2, CCNE2, CCR7, CCT2, CCT4, CCT6A, CD1B, CD1D, CD300A, CD44, CD48, CD5, CD74, CD86, CD99, CDC23, CDC25A, CDC45, CDC6, CDCA7, CDCA8, CDK1, CDK2, CDK4, CENPC, CENPH, CENPI, CENPK, CENPM, CENPP, CENPQ, CENPS, CENPU, CENPW, CEP55, CEP78, CHAF1A, CHAF1B, CHCHD2, CHEK1, CHMP6, CHRAC1, CHST11, CHTF18, CIAO3, CIP2A, CKAP2L, CKB, CLEC4F, CLEC9A, CLIC1, CLIC2, CLSPN, CNBP, CNKSR1, CNPPD1, CNPY3, CNRIP1, COPE, COPG1, COX17, COX5B, COX7A1, COX7A2, CPEB2, CREBZF, CRIP1, CSNK1A1, CSNK2B, CST3, CSTF2T, CTNNBL1, CTSS, CXCL16, CXCL9, CXXC5, CYBA, CYBB, DAGLB, DBNDD1, DCK, DCTPP1, DDX27, DDX39A, DEAF1, DEK, DGAT1, DHFR, DHX37, DIS3L, DKC1, DLG5, DNA2, DNAAF2, DNAJC9, DNASE1L3, DNMT1, DONSON, DPF2, DSCC1, DSN1, DTL, DTYMK, DUT, DZIP1, E2F1, E2F2, EBPL, ECE2, EEF1A1, EEF1E1, EEF1G, EIF1AD, EIF1B, EIF2S3, EIF3H, EIF4H, EIF5A, ELOVL4, ENTPD8, EPHX1, ERH, ERI1, ESCO2, ETF1, EVI2B, EXO1, EXOSC6, EZH2, F13A1, FABP5, FAM111B, FAM171A2, FAM174A, FAM184A, FAM185A, FANCD2, FANCI, FBL, FBXO32, FBXO4, FCER1A, FCN1, FEN1, FGD2, FHL1, FIGNL1, FIP1L1, FKBPL, FLNA, FN3KRP, FOXRED2, FPGS, FTL, FUS, FXN, FXR1, FXYD5, GABARAPL2, GADD45A, GCC2, GFOD2, GINS1, GINS2, GINS3, GINS4, GLE1, GLRX, GMNN, GNA11, GNB5, GNPTAB, GPR146, GPR171, GPX1, GRAMD2A, GRPEL1, GSTP1, GTPBP3, GUCY1A1, H2AZ1, H2AZ2, H2BC5, H3-3B, H3C7, HADH, HAT1, HAUS4, HAUS8, HCST, HDAC2, HECTD4, HELLS, HIP1R, HLX, HMGB1, HMGB2, HMGB3, HMGN1, HMGN5, HMMR, HNRNPA1, HNRNPA2B1, HNRNPAB, HNRNPD, HNRNPDL, HPF1, HPRT1, HSD17B11, HSP90AA1, HSP90AB1, HSPA8, HSPB1, HSPD1, HSPE1, ID2, IFI30, IFI6, IGSF6, IMPDH1, IMPDH2, ISOC1, IVNS1ABP, JAML, JMJD4, JPT1, KARS1, KATNA1, KBTBD3, KCTD21, KIF15, KIF20B, KIF22, KIF2C, KIF9, KLF11, KLF4, KMT2D, KNL1, KNTC1, LAMP1, LARP4B, LARS1, LARS2, LASP1, LGALS1, LGALSL, LIN54, LMNB1, LMO2, LPAR6, LRSAM1, LSM3, LSM4, LY96, LYAR, MACROH2A1, MACROH2A2, MAFB, MAGOHB, MAGT1, MAP3K13, MAP6D1, MAPRE1, MAPRE2, MATK, MCM10, MCM2, MCM3, MCM4, MCM5, MCM6, MCM7, MED30, MEF2C, MELK, MEPCE, MESD, MGME1, MICAL2, MIF, MIS18A, MIS18BP1, MKNK2, MLF1, MND1, MOB2, MOGAT1, MPC1, MPST, MRM2, MSH2, MSH6, MTFR2, MTG2, MTHFD1, MTSS1, MX2, MXD4, MYB, MYBL2, MYL6, NACA, NAP1L1, NASP, NCAPG, NCAPH, NCAPH2, NDST1, NDUFA12, NEIL3, NEK2, NFE2L3, NIPAL3, NKIRAS1, NME2, NOAZFP, NOP56, NOSIP, NPAS2, NPM1, NPM3, NSL1, NT5C, NT5DC1, NUCKS1, NUCLEOLIN, NUDT1, NUF2, NUP155, NUP43, NXT1, OCIAD1, ORC1, OXR1, P2RY2, PA2G4, PAFAH1B1, PAICS, PARM1, PAX8, PBX2, PCDH17, PCLAF, PCNA, PCNX1, PDGFA, PDXK, PEX11A, PFKFB4, PGA5, PGAM1, PGLYRP1, PHC3, PHGDH, PILRA, PKIA, PKM, PKMYT1, PLAC8, PLAU, PLPP1, PNP, POLD1, POLD3, POLE3, POLQ, POLR2L, POLR3H, PPA2, PPIA, PPIG, PRC1, PRDX2, PRELID3A, PROM1, PSAP, PSIP1, PSMD1, PSTPIP1, PTGER4, PTGES3, PTMA, PTMS, PTPN18, PTTG1, PWWP2A, PWWP3A, PXMP2, PYCR2, RAB20, RAB24, RAB30, RACK1, RAD18, RAD21, RAD50, RAD51, RAD51AP1, RAD54L, RAN, RANBP1, RANGAP1, RASGRP2, RASGRP3, RASL10B, RBBP4, RBBP7, RBL1, RDH10, RECQL, RFC2, RFC3, RFC4, RGN, RGS10, RIF1, RMI2, RNASEH2A, RNASEH2C, RNF168, RNF181, ROGDI, RPA2, RPA3, RRM1, RRM2, RSL1D1, RWDD4, S100A11, S100A4, S1PR5, SCAMP5, SCARF1, SDHD, SEC22C, SELL, SERBP1, SERGEF, SERPINB1, SERPINC1, SFMBT2, SFXN1, SGCA, SGO1, SH2B3, SH3BGRL3, SHMT2, SHPK, SHTN1, SIAE, SIN3A, SIRPA, SIVA1, SKA1, SKA3, SKP2, SLBP, SLC16A1, SLC1A5, SLC25A5, SLC26A6, SLC27A5, SLC35E3, SMAD9, SMARCC1, SMC1A, SMC2, SMC3, SMC4, SMCR8, SMIM10L1, SMIM13, SNCA, SNRPB, SNRPC, SNRPD1, SNRPD3, SOD1, SPC24, SPC25, SPECC1L, SPN, SPOCK2, SPTY2D1, SRGN, SRSF1, SRSF10, SRSF6, SRSF7, SSH3, SSR2, SSR4, ST14, STAP2, STMN1, STRADA, STX5, STX7, SUB1, SUPT4H1, SURF1, SUV39H1, SUV39H2, SUZ12, SYNGR1, SYNGR2, SYT4, TAF13, TAX1BP3, TBC1D14, TBC1D23, TCAF1, TCF19, TCHP, TCOF1, TCP1, TDP1, TENT4B, TEX14, TFDP1, TGFBI, TICRR, TIMCC, TIMELESS, TIPARP, TIPE2, TM2D3, TMA7, TMEM40, TMEM50A, TMEM86B, TMPO, TMSB4X, TNRC6B, TOMM6, TOP2A, TOX4, TP53, TPM4, TRA2A, TRA2B, TRAK2, TRDMT1, TREM2, TRIM47, TRIR, TROAP, TRUB1, TSHZ1, TSPAN32, TTC38, TUBA1B, TUBB, TUBB4A, TYMS, U2AF1, UBN1, UBR7, UHRF1, UNC119, UQCRQ, USP1, UTP14A, VBP1, VPS26A, VRK1, VWA8, WDHD1, WDR35, WDR44, WDR76, WDR97, WHR1, WNK3, XPA, XRCC1, YBX3, YPEL1, YPEL5, YWHAE, ZBTB45, ZC3H4, ZFAT, ZFYVE27, ZGRF1, ZNF367, ZNF621, ZNF7

Column: DataSheet_13.xlsx-c_cDC2prog-gene_name
Caption: (a-h). The complete list of differentially expressed genes (q < 0.05) is given in **Supplementary File 13**  Click here for additional data file
Genes (215): ACTN1, ANKRD26, ANXA1, ARHGAP9, ARHGDIB, ARPC1B, ARPC5, ATP5MC2, ATP5PF, B2M, BCL2L15, BRCA2, BTAF1, BTF3, BTF3L4, CAND1, CAP1, CASD1, CBX2, CD5, CD55, CD74, CD83, CD8A, CDCA7, CELF1, CFL1, CHD7, CHMP3, CHTF18, CIRSR, CLIC1, CLSPN, CNOT7, COG6, COQ4, COTL1, COX16, CSRP1, CST3, CYB561D2, DAD1, DBI, DHX15, DPH5, DPY30, DUSP1, DUT, DYRK2, EEF1A1, EFHD2, ENTPD5, ERH, FABP5, FAM177A1, FAM91A1, FANCD2, FARS2, FKBP11, FKBP3, FOSL2, GFM1, GLCE, GMFG, GOPC, GPR171, GRHL1, GRN, GSN, GYS1, H2AZ1, H2AZ2, H3-3A, HGF, HMGB1, HMGB2, HPF1, HS3ST1, HSP90AA1, HSP90AB1, HSPA1A, HSPB1, HSPH1, INPP5D, IREB2, IRGQ, ITGAL, KANK1, KCNK16, KIF6, LEPROTL1, LGALS1, LITAF, LMAN2L, LRBA, LSM5, LSM7, MAGOHB, MARCKS, MARF1, MATK, MBD3, MCM2, MCM4, MDK, MED9, MEF2C, MFSD2A, MGAT2, MGST1, MGST3, MICU1, MKNK1, MMP9, MND1, MS4A7, MTFR2, MYH9, MYO5C, NABP2, NAGA, NAIP, NDFIP2, NDUFB1, NOP14, NRP1, NUFIP2, PCNA, PCTP, PDCD2L, PDF, PIM3, PKIB, PKMYT1, PLEKHA5, PLEKHH1, POMP, POP4, PPFIBP1, PPIA, PPM1N, PPP1R9B, PRDX1, PREPL, PRKCB, PSMA1, PSMA4, PSMA7, PSMD12, PSME2, PTMS, PTPDC1, PTTG1, RAB24, RAN, RANBP1, RBM8A, RENBP, RETSAT, RGS1, RIC8B, RIF1, RINL, ROMO1, RRM2, RRP1, RTL5, RUNX3, S100A11, S100A4, SEC63, SIVA1, SLC10A7, SLC25A6, SLC2A13, SLC35F5, SNRPB2, SNRPD2, SNRPG, SNX10, SNX3, SOD1, SPATA20, SPI1, SPOP, SRSF9, SSR4, STAP1, STK16, STMN1, STX8, SUMO2, SUPT6H, SVBP, SYNJ1, TEX30, TICAM2, TIPE2, TMED4, TMEM50B, TRPM2, TUBGCP2, TXN, TYROBP, UBE2H, UBL3, UBR2, UHRF1, USP12, VMP1, WARS1, WFS1, WIPF1, XTBD1, ZNF140

Column: DataSheet_13.xlsx-d_DC3prog-gene_name
Caption: (a-h). The complete list of differentially expressed genes (q < 0.05) is given in **Supplementary File 13**  Click here for additional data file
Genes (592): AASS, ABCA3, ABHD4, ABR, ACAA1, ACACB, ADAMTSL5, ADCY4, ADCY8, ADD1, ADORA2B, AHR, AIMP1, ANKRD13C, ANXA3, AOC1, AOPEP, APPBP2, ARGLU1, ARHGAP30, ARHGAP5, ARID1A, ARMCX3, ARRB1, ASF1B, ASH1L, ASMTL, ASRGL1, ATAD2, ATAD2B, ATAD5, ATF7IP, ATP11C, ATP1A1, ATP5MC1, ATP6V1C1, AUNIP, AURKB, AUTS2, BARD1, BAZ2A, BCAS2, BCKDHB, BCKDK, BCL2A1, BDH2, BHLHE40, BIN1, BIRC3, BIRC6, BLOC1S1, BLVRA, BRCA1, BRCA2, BRD9, BUB1, BUB1B, C1QA, C1QC, C8G, CABIN1, CALU, CARHSP1, CARMIL1, CBX5, CCDC191, CCDC34, CCDC57, CCDC88C, CCDC92, CCL17, CCNA2, CCND1, CCNE2, CCNG2, CCR1, CCT8, CD1D, CD40, CD69, CDC20, CDC45, CDC50A, CDC6, CDC7, CDCA3, CDCA5, CDCA7, CDCA7L, CDCA8, CDK13, CDK17, CDK19, CDK4, CENPB, CENPH, CENPK, CENPM, CENPN, CENPO, CENPP, CENPQ, CENPS, CENPW, CENPX, CEP120, CEP162, CEP350, CEP55, CERS1, CFAP97, CHAF1A, CHD1, CHD6, CITED4, CKAP2, CKS2, CLSPN, CMC2, CNBP, COG4, COLEC12, COQ3, CORO1B, COX5B, COX7B, CPSF4, CRTAM, CRY1, CSF2RA, CSGALNACT1, CSRNP1, CTDSP2, CYP2R1, DAAM1, DAPK1, DBI, DCK, DEFB4A, DEK, DGCR2, DGKD, DHFR, DIAPH3, DLAT, DLGAP5, DMC1, DNA2, DNAJB1, DNAJB4, DNAJC9, DNASE1L1, DNMT1, DOCK11, DSN1, DTL, DTX1, DTYMK, DUT, DVL1, DYNC2I2, DYRK1A, DZIP1, E2F1, E2F8, ECI1, ECT2, EEF1A1, EHBP1L1, EIF4E2, EIF4EBP1, ENY2, EP300, EP400, EPC2, EPN2, ERBIN, ERN1, ESCO2, ETV6, EVI5L, EXO1, EXOSC2, EZH2, F13A1, FAAP20, FAM111B, FAM20C, FAM217B, FANCD2, FANCI, FBRSL1, FBXO5, FDPS, FDX1, FEN1, FGD2, FICD, FIGNL1, FKBP4, FOXM1, FTL, GABARAPL2, GALNT12, GBP2, GBP5, GIGYF2, GINS1, GINS2, GMNN, GOLIM4, GPS2, GRN, GSTT1, GTF3C1, H2AJ, H2AZ1, H3C7, HAUS8, HDAC8, HELB, HELLS, HERC6, HIRIP3, HMGB1, HMGB2, HMGB3, HPF1, HS3ST1, HSF1, HSP90AA1, HSPA1A, HSPA8, HSPB1, HSPBAP1, IDO1, IFT56, IL18, IL1B, IL4I1, ILF3, IMPDH2, IPO5, ITGAD, ITGAE, ITPK1, IVNS1ABP, JAKMIP3, JPT1, KCNK6, KCTD3, KDM7A, KIF11, KIF15, KIF18A, KIF20B, KIF22, KIF23, KIF4A, KMT2A, KNL1, KNTC1, LAP3, LCORL, LCP2, LDHA, LDLR, LHFPL2, LIG1, LMNB1, LRRC1, LRRK2, LYAR, LYN, MAP3K2, MAPK1, MARCKS, MAST3, MATR3, MCL1, MCM10, MCM2, MCM3, MCM4, MCM5, MCM6, MCM7, MCRIP2, MED13, MED13L, MELK, METTL16, MFSD6L, MGST1, MIF, MIIP, MIS18BP1, MKI67, MMAB, MMS22L, MOSPD1, MRI1, MSC, MSH2, MSN, MTERF1, MTFR2, MTMR12, MTMR4, MYBL2, MYCBPAP, MYL6, MYSM1, N4BP1, NASP, NBR1, NCAPD3, NCAPG, NCAPG2, NCAPH2, NCEH1, NDC80, NDRG1, NDUFA7, NDUFB1, NEDD4, NEIL3, NEK2, NIPBL, NKG7, NLRP1, NOD2, NPC1, NRM, NSD1, NSD2, NUCKS1, NUDT16, NUF2, NUP214, NUSAP1, ODF2, OGA, OPTN, P3H4, P4HB, PA2G4, PACRGL, PACSIN3, PAICS, PALB2, PAN2, PARG, PAXIP1, PBK, PCED1A, PCLAF, PCNA, PCNX1, PDAP1, PDS5A, PEAK1, PFN1, PGLYRP2, PHACTR2, PHC2, PHGDH, PHKA2, PHLDA2, PI4K2B, PICALM, PIERCE2, PIK3CG, PIK3R3, PIM3, PKM, PKMYT1, PLCL2, PLEKHM1, PLEKHM2, PLEKHO1, PLXNB2, PNISR, POFUT1, POLA1, POLA2, POLD1, POLD2, POLD3, POLE3, POLG, POLN, POLQ, PPAT, PPP1R9A, PRMT7, PRMT9, PRP4K, PRR11, PSAP, PSAT1, PSEN2, PSIP1, PSMB10, PSMC3IP, PSME2, PTEN, PTMA, PTPN1, PTRH1, PTTG1, PUM1, RAB11FIP4, RAB20, RABAC1, RABGGTB, RAD50, RAD51, RAD51AP1, RAN, RANBP9, RAP2B, RASGEF1B, RB1CC1, RBBP7, RBL1, RCL1, RDM1, RELCH, RFC2, RFC3, RFC4, RFC5, RFT1, RHOQ, RIF1, RMI2, RNASEH2A, RNASEH2B, RNASEH2C, RNF144B, RNF181, RPA2, RPA3, RRM1, RRM2, RSRC1, RTN4IP1, RUMY1, RUNX2, SCAPER, SEC61G, SELENBP1, SEMA7A, SERBP1, SETMAR, SF3B1, SFXN1, SGO1, SH2D3C, SHCBP1, SHMT2, SIVA1, SLBP, SLC25A5, SLC5A6, SLF1, SLFN11, SLX4, SMC1A, SMC2, SMC3, SMC4, SMC6, SMOC1, SMUG1, SNAPC5, SNRPB, SNX17, SNX22, SNX30, SNX9, SOD1, SPAG7, SPC24, SPC25, SPEN, SREBF2, SRP14, SRRM2, SSRP1, SSX2IP, STMN1, STX17, SUMO2, SUZ12, SYNE2, TBC1D9, TCEA1, TCF19, TGFBI, TGFBR1, THOC3, TIMELESS, TIMM8B, TK1, TLN1, TMBIM6, TMC8, TMED3, TMEM176B, TMEM184C, TMEM38B, TMEM65, TMPO, TNK2, TNRC6A, TOB2, TOMM40, TOP2A, TOP2B, TOPBP1, TPT1, TPX2, TRAF4, TRAPPC1, TRIM28, TRIP13, TRMT2A, TROAP, TRPM7, TSPAN7, TSPEAR, TTC5, TTK, TUBA1B, TUBB, TUBB4B, TUBG1, TXN, TXNIP, TYMS, TYROBP, UBA1, UBA52, UBD, UBE2I, UBN2, UBQLN4, UFL1, UHRF1, USP1, VAPA, VASH1, VCPKMT, VEZF1, VPS13C, VPS39, VRK1, WBP11, WDFY3, WDHD1, WDR3, WDR76, XDH, XPNPEP1, XRCC1, XRCC4, XYLT2, YBX1, YDJC, YTHDC1, YWHAH, ZBED5, ZBTB6, ZDHHC6, ZEB2, ZFAND3, ZFC3H1, ZFX, ZFYVE19, ZFYVE26, ZGRF1, ZNF217, ZNF367, ZNF592, ZNF608, ZNF667, ZNF705A, ZNF740, ZSCAN29, ZWINT

Column: DataSheet_13.xlsx-e_infcDC2-gene_name
Caption: (a-h). The complete list of differentially expressed genes (q < 0.05) is given in **Supplementary File 13**  Click here for additional data file
Genes (182): ABL1, AGO4, ANKRD37, APEX1, APLP1, ARHGDIB, ARRB2, ATL2, ATP11B, ATXN7L2, B2M, B3GNT3, BAZ1A, BCL2, BCL2A1, BHLHE40, BIRC2, BIRC3, BRK1, BTG1, BTG2, CAT, CCL3, CCL4, CCNDBP1, CD40, CD82, CD83, CDK20, CENPL, CHST11, CISD2, CISH, CPEB3, CTSS, CYP2S1, CYP4V2, DCAF4, DDX6, DLGAP4, DNAJB1, DNTTIP2, DPH6, DPP3, DUSP5, DYNC1H1, EIF3K, EIF4A1, ETV3, FAM241B, FGGY, FHL3, FN1, FUBP3, FUNDC1, GABARAPL2, GADD45B, GDI1, GGA3, GGTA1, GJB2, GPR33, GPSM3, HERPUD1, HES1, HINT3, HMOX1, HS3ST1, HSH2D, HSP90AA1, HSPA1A, HSPA5, HSPH1, ICAM1, IFI30, IGIP, IL1RN, IRF8, JAG1, JUNB, JUND, KCNK16, KDM6B, KLC2, KLHL8, KLRB1, KLRK1, LACTB, LAMP1, LAMTOR2, LARP1, LDLR, LRFN3, LZTS2, MAN1A1, MAP3K11, MARCKS, MARCKSL1, MATN2, MED7, MGST2, MLST8, MMD, MRGBP, MRM1, MSRB2, MTSS1, MYD88, MYL12B, MYL9, NFKB2, NFKBIA, NFKBID, NFX1, NICN1, NME2, NOL12, NR4A3, PCDHGC3, PEX12, PHF13, PLAAT1, PLAU, PLBD1, PLEK, PLVAP, POLD4, POLR3A, PRKACB, PRKAG1, PRR14, PTGER4, PTMS, PTPN1, PTPN22, PVR, PXDC1, PYCARD, RASGEF1B, RBM47, RDX, REL, RGS1, RHOH, RUNX3, S100A11, SAE1, SGK1, SLC36A4, SLC6A9, SNX3, SPINT2, SRGN, ST14, STK4, STX4, SULT1A1, SUZ12, TBC1D4, TIGD2, TIMM10B, TMEM129, TMEM42, TNF, TNFAIP3, TNFRSF1B, TRAF1, TRIB1, TRIM47, TUBB4A, UBE2T, UBE2V1, VAMP2, VSIG2, WASHC3, ZBTB16, ZBTB25, ZFPL1, ZMYM5, ZNF140, ZNF346, ZNF614
